Paper: PMC9234014
Gene lists read by software from the paper's tables and supplementary files (Rummagene). Names were converted to human gene symbols, whatever the organism studied; row order is not kept.

Column: mcr-21-1037_supplementary_tables_1-9_supp1-9.xlsx-Table_S4-Supplementary_table_S4_Leading_edge_gene_set_generated_by_GSEA_leading_edge_analysis
Caption: Click here for additional data file
Genes (42): CDC20, CCNB2, CDKN3, E2F1, HMMR, TPX2, NUSAP1, CDKN2C, PLK1, NDC80, DDX21, MCM5, PRC1, CKS2, CENPF, MKI67, BUB1, CDK1, DLGAP5, BRCA2, KIF23, CENPE, AURKA, KIF11, KIF20B, SMC4, TACC3, CENPA, YWHAE, HMGB3, BIRC5, CDC45, MCM2, TTK, CTPS1, PTTG1, TOP2A, CDK4, KIF4A, KIF15, CCNA2, KIF2C

Column: mcr-21-1037_supplementary_tables_1-9_supp1-9.xlsx-Table_S9-Supplementary_table_S9_34-gene_predisposed_gene_signature
Caption: Click here for additional data file
Genes (34): PSMB1, RGS14, SINHCAF, CAPN10, H2AC14, DENND6A, H2AC12, FASTK, VWA5B2, H2AC4, ZMYM2, SEPTIN4, NWD1, HOXB2, TRPM8, GTF3C3, ICAM3, VDR, ARHGAP24, PRLH, PRDX1, CRK, CACNA1A, LTN1, F10, XPO4, MAFG, CFL1, CTDSPL, PSAP, TMEM8B, NDFIP2, RPS7, TUBA1A
